Paper: PMC12310389
Source: Rummagene, which extracts columns of genes from supplementary tables. Genes are given as human symbols even where the study used another organism, and not in the table's order.

Column: JEX2-4-e70078-s001.xlsx-EP-Gene_Identifier
Genes (523): A1BG, ABCB6, ABCF1, ACTBL2, ACTR3, ADAM10, ADAMTS1, ADAMTS4, ADAMTS7, AFM, AFP, AGT, AHCY, AHSG, AIMP2, AKR1B1, AKR1C8, ALB, ALDH16A1, ALDH9A1, ALDOA, AMOT, AMOTL2, AMY1A, ANGPT2, ANGPTL2, ANKRD30A, ANPEP, ANXA1, ANXA11, ANXA5, ANXA6, ANXA7, APOC3, APOE, APOM, APP, ARF4, ARG1, ARHGAP35, ARPC1B, ARPC2, ARRDC1, ASS1, ATG14, ATP1A1, ATRN, AZGP1, B2M, B4GALT5, BASP1, BGN, BHMT2, BLMH, BMP6, BSG, BUB3, C12orf60, C17orf75, C1QBP, C3, C4A, C4BPA, CAND1, CAP1, CAPN1, CAPZA1, CAPZB, CASP14, CAV1, CAV2, CAVIN1, CBR1, CCDC40, CCDC87, CCN2, CCT2, CCT3, CCT4, CCT5, CCT6A, CCT7, CD151, CD59, CD63, CD81, CD9, CDC42, CDH5, CDSN, CDT1, CEMIP, CFL1, CHST7, CKB, CLDN5, CLTC, CLU, CMAS, COL12A1, COL18A1, COL4A1, COL4A2, COL5A1, COPA, COPB1, COPB2, COPG1, CPA4, CPB2, CPNE1, CPNE3, CRIM1, CRNN, CSRP1, CSTA, CSTB, CTHRC1, CTNNB1, CXCR4, CYFIP1, CYP27A1, DARS1, DCD, DCXR, DDX3X, DDX46, DDX6, DECR1, DHX15, DMKN, DNAJA1, DNM1L, DNM2, DOCK6, DPYSL3, DSC3, DSG1, DSP, DYNC1H1, DYNC1I2, DYNLT1, ECE1, ECM1, ECPAS, EDIL3, EEA1, EEF2, EHD2, EIF2S2, EIF2S3, EIF3A, EIF3B, EIF3E, EIF3L, EIF6, ELP3, ENG, ENO1, EPHA2, EPPK1, EPRS1, EXT1, F5, FABP5, FAM161B, FASN, FAT1, FBLN1, FBN1, FBN2, FERMT3, FGF2, FHL1, FLG, FLII, FLT1, FN1, FSCN1, G6PD, GAR1, GASK1B, GBA1, GCN1, GDI2, GFAP, GJA1, GNAI2, GNB1, GNPNAT1, GPX1, GSTO1, H2AC21, H2AX, H2BC26, H4C1, HABP2, HAL, HAPLN3, HBA1, HDAC2, HDAC7, HHIP, HLA-C, HMCN1, HNRNPC, HNRNPK, HP, HPX, HSP90AB1, HSPB1, HSPE1, HSPG2, HTRA3, ICAM2, IDH2, IGFBP7, ITGA3, ITGA5, ITGA6, ITIH2, ITIH4, JUP, KHDRBS1, KIF5B, KPLCE, KPRP, KRT1, KRT10, KRT14, KRT16, KRT17, KRT2, KRT23, KRT3, KRT4, KRT5, KRT6A, KRT6B, KRT7, KRT74, KRT77, KRT78, KRT80, KRT9, KTN1, LAMA5, LAMB1, LAMB2, LAMC1, LAMP1, LAMP2, LGALS1, LGALS7, LIPG, LMAN2, LMNA, LOXL2, LTBP2, LYZ, MACROH2A1, MAP2K1, MAPRE2, MARCKS, MARCKSL1, MDK, MEMO1, MFAP2, MFGE8, MFSD8, MMP1, MMRN1, MMRN2, MSN, MYADM, MYBBP1A, MYH9, MYL6, MYO1D, NAA15, NAMPT, NAT10, NCCRP1, NDRG1, NES, NIBAN2, NME2, NOC2L, NOP56, NPM1, NTN4, NUCLEOLIN, ORM2, PAFAH1B1, PAPSS1, PARP4, PCDH1, PDCD6, PDCD6IP, PDYN, PEBP1, PFN1, PGK1, PGLYRP2, PIK3C2A, PIP, PKP1, PLAT, PLAU, PLAUR, PLOD1, PLOD2, PLOD3, PLSCR3, PNP, POF1B, POU3F2, PPP1CA, PPP2R2A, PRDX1, PRDX2, PRH1, PRKAR1A, PRKDC, PRMT1, PROCR, PRSS1, PRSS23, PSMA1, PSMA5, PSMA6, PSMB1, PSMB2, PSMB4, PSMC3, PSMC5, PSMD1, PSMD11, PSMD12, PSMD2, PSMD3, PSMD6, PSMD7, PTGFRN, PTPRB, PTX3, PUM3, PURA, PXDN, PYGB, PZP, QSOX1, RAB10, RAB7A, RALA, RAN, RAP2B, RBP4, RCC2, RHOJ, RIC8A, RNASE7, RPL10A, RPL11, RPL13, RPL13A, RPL15, RPL17, RPL18, RPL18A, RPL19, RPL21, RPL26, RPL27, RPL27A, RPL28, RPL29, RPL3, RPL30, RPL32, RPL34, RPL35, RPL36AL, RPL37, RPL37A, RPL4, RPL5, RPL6, RPL7A, RPL8, RPL9, RPS10, RPS11, RPS13, RPS14, RPS16, RPS17, RPS18, RPS2, RPS20, RPS23, RPS24, RPS25, RPS27, RPS27A, RPS29, RPS3, RPS3A, RPS5, RPS7, RPS8, RPS9, RRP12, RTN3, RTN4, RUVBL1, S100A10, S100A14, S100A16, S100A7, S100A8, S100A9, SBDS, SBSN, SCGB1D2, SEC23A, SEC31A, SEMA3G, SEPTIN7, SEPTIN9, SERBP1, SERPINA12, SERPINB12, SERPINB2, SERPINB3, SERPINC1, SERPIND1, SERPINF2, SERPINH1, SF3B1, SLC29A1, SLC2A1, SLC44A1, SLC44A2, SLIT2, SNRPD2, SNRPD3, SPARC, SPON1, SPTAN1, SPTBN1, SRGN, SRPX, SRSF3, SRSF4, SRSF6, SRSF7, SSB, SSBP1, SSR4, ST3GAL2, STOM, SULF2, SYNCRIP, TADA2B, TAGLN2, TBCD, TCP1, TFRC, TGFB1, TGFBI, TGM1, TGM2, TGM3, TGM5, THBS1, THBS3, THBS4, THSD4, TINAGL1, TKT, TLN1, TLN2, TM4SF1, TM9SF2, TMED2, TMEM167A, TNKS, TOLLIP, TOP1, TOP2B, TPP2, TRA2A, TRIM25, TSPAN14, TSPAN6, TSPAN8, TSPAN9, TTYH3, TUBA1A, TUBA4B, TXN, TXNDC5, TYRP1, UGDH, VAC14, VARS1, VASP, VCL, VCP, VIM, VPS13C, VTN, VWF, WDR1, XPNPEP3, XRCC5, XRCC6, XYLB, YWHAQ, YWHAZ, ZG16B, ZNF546

Column: JEX2-4-e70078-s001.xlsx-SEN-Gene_Identifier
Genes (685): A1BG, A2M, ABCE1, ABCF1, ABI3BP, ACAN, ACLY, ACO1, ACOT7, ACTBL2, ACTN1, ACTN4, ACTR1A, ACTR2, ADAM10, ADAM9, ADAMTS1, ADAMTS13, ADAMTS4, ADAMTSL1, ADGRL4, ADH5, ADK, AFM, AFP, AGRN, AHCY, AHSG, AIMP2, AKR1B1, ALB, ALDH1A1, ALDH9A1, ALDOA, ANPEP, ANXA2, ANXA3, ANXA4, ANXA5, AP1G1, AP2A1, AP2M1, AP3B1, APLP2, APOA2, APOB, APOC3, APOE, APOH, APOM, APP, ARF4, ARHGAP35, ARL6IP1, ARL6IP5, ARPC1B, ARPC3, ARRB1, ASPN, ATIC, ATL3, ATP1A1, ATP2B4, ATRN, AZGP1, B2M, BASP1, BCAP29, BCAP31, BCR, BHMT, BLMH, BLVRB, BMP2, BMP6, BMX, BSG, BZW2, C1QBP, C1QTNF3, C1RL, C3, C4A, C4BPA, C5, C8B, C9, CALR, CAPZA1, CAT, CAV1, CAVIN1, CAVIN2, CAVIN3, CBR1, CCBE1, CCN1, CCN2, CCT2, CCT4, CCT5, CCT6A, CCT7, CCT8, CD109, CD151, CD44, CD47, CD55, CD59, CD9, CDC42, CDH13, CFL1, CLEC3B, CLIC1, CLU, CMAS, COL15A1, COL18A1, COL1A1, COL4A1, COL4A2, COL5A2, COL6A1, COL6A2, COL6A3, COL9A1, COMP, COMT, COPA, COPB1, COPB2, COPG1, CORO1A, CORO1C, CPB2, CPNE1, CPNE3, CREG1, CREM, CSRP1, CSTB, CTHRC1, CTNNA1, CTNNB1, CTSB, CTSD, CTSV, CUL5, CXCR4, CYB5R3, CYFIP1, DARS1, DCXR, DDX1, DDX17, DDX21, DDX3X, DDX46, DDX5, DHX9, DNAJA1, DNAJB4, DOCK2, DPP4, DPYSL2, DRG1, DSC1, DSC3, DYNC1H1, DYSF, ECPAS, EDIL3, EEF1G, EFEMP1, EFTUD2, EHD1, EHD4, EIF3A, EIF3B, EIF3D, EIF3F, EIF3G, EIF3H, EIF4A1, EIF4A3, EIF4E, EIF4G1, EIF5, ENG, ENO1, EPHX1, EPRS1, EXT1, F11R, F13A1, F2, F5, FAM120A, FARSA, FARSB, FAT1, FAT4, FBL, FBLN1, FCGBP, FERMT3, FGB, FGF2, FHL1, FLG2, FLII, FLNA, FLNB, FLNC, FLOT1, FLOT2, FN1, FRYL, FSCN1, FSTL1, GALK1, GANAB, GAPDH, GARS1, GART, GBE1, GC, GDF15, GDI2, GGCT, GGH, GJA1, GNAI2, GNB2, GNG12, GNPNAT1, GSDMA, GSN, GSTO1, GYS1, H2BC26, H4C1, HABP2, HAL, HAPLN1, HAPLN3, HBA1, HBA2, HDAC1, HDLBP, HHIP, HLA-A, HLA-B, HMCN1, HMGB2, HNRNPA3, HNRNPC, HNRNPD, HNRNPH1, HNRNPK, HNRNPL, HNRNPM, HNRNPR, HNRNPU, HNRNPUL1, HNRNPUL2, HP, HP1BP3, HPX, HRNR, HSP90AA1, HSP90AB1, HSP90B1, HSPA5, HSPA8, HSPG2, HTRA1, HUWE1, HYOU1, IARS1, ICAM1, ICAM2, IDH1, IFI16, IGF2BP2, IGF2R, IGFBP7, ILK, IQGAP1, ITGA2, ITGA3, ITGA5, ITGAV, ITGAX, ITGB1, ITGB3, ITGB5, ITIH1, ITIH2, ITIH3, ITIH4, JCHAIN, KCTD11, KCTD12, KHDRBS1, KIF5B, KLK5, KLK7, KNG1, KPLCE, KPNB1, KPRP, KRT1, KRT10, KRT13, KRT14, KRT16, KRT19, KRT2, KRT28, KRT32, KRT5, KRT6A, KRT6B, KRT7, KRT74, KRT76, KRT77, KRT84, KRT85, KRT9, LAMA2, LAMA4, LAMA5, LAMB1, LAMB2, LAMC1, LAMP2, LARS1, LCA5L, LDHA, LDHB, LGALS3BP, LIMS1, LIPG, LMAN2, LMNA, LOX, LOXL2, LOXL4, LRP1, LRRC47, LTBP2, LTF, MACROH2A1, MAMDC2, MAP2K1, MAPRE2, MARCKS, MARCKSL1, MASP1, MAT2A, MATR3, MCAM, MDK, MEMO1, MFAP2, MFSD8, MMRN1, MMRN2, MSN, MTA2, MTAP, MVP, MYCT1, MYH10, MYH9, MYL6, MYO1C, MYO1D, MYO5A, MYOF, NAA15, NAA50, NAGK, NANS, NAP1L1, NARS1, NCCRP1, NES, NID1, NID2, NME2, NOC2L, NOL9, NONO, NOP2, NOTCH3, NPM1, NT5E, NTN4, NUCLEOLIN, OLA1, ORM2, OXSR1, P4HA1, P4HB, PA2G4, PABPC1, PAFAH1B1, PAPSS2, PCDH1, PDCD6, PDCD6IP, PDIA3, PDIA4, PDLIM5, PECAM1, PELP1, PFKL, PFKP, PFN1, PGD, PGLYRP2, PGM1, PIP, PKM, PKP1, PLAT, PLAU, PLAUR, PLBD1, PLEC, PLEK, PLOD1, PLOD2, PLTP, PNP, PODXL, POSTN, PPIA, PPP1CA, PRDX1, PRDX2, PRG4, PRKACB, PRKAR2A, PRKDC, PRPF40A, PRPF8, PRSS1, PRSS23, PRXL2A, PSMA1, PSMA2, PSMA3, PSMA6, PSMB2, PSMB3, PSMB6, PSMC1, PSMC2, PSMC4, PSMC6, PSMD1, PSMD11, PSMD2, PSMD3, PSMD5, PSMD6, PSMD7, PTGES3, PTTG1IP, PTX3, PYGB, PYGL, PZP, RAB10, RAB35, RAB5B, RAB5C, RACK1, RALA, RALB, RALYL, RAN, RAP1A, RAP1B, RAP2B, RARS1, RCC1, RCC2, RECQL, REEP5, RELN, RHOA, RHOC, RNASE7, RPF2, RPL10, RPL11, RPL12, RPL13A, RPL14, RPL15, RPL18, RPL18A, RPL19, RPL21, RPL22, RPL23, RPL24, RPL27, RPL27A, RPL28, RPL29, RPL3, RPL30, RPL31, RPL34, RPL35A, RPL36, RPL36A, RPL36AL, RPL37A, RPL38, RPL4, RPL5, RPL6, RPL7, RPL7A, RPL8, RPN1, RPS10, RPS11, RPS13, RPS14, RPS15A, RPS16, RPS17, RPS18, RPS2, RPS20, RPS23, RPS24, RPS25, RPS26, RPS27A, RPS27L, RPS3A, RPS4X, RPS5, RPS6, RPS7, RPS8, RPSA, RRBP1, RRM1, RSL1D1, RTCB, RTN4, RUVBL1, RUVBL2, S100A11, S100A14, S100A8, SBDS, SBSN, SCAPER, SCN1A, SDCBP, SEC22B, SEC23A, SEMA3D, SEPTIN2, SEPTIN7, SEPTIN9, SERINC1, SERPINA12, SERPINA7, SERPINB12, SERPINB2, SERPINC1, SERPIND1, SERPINE1, SERPINE2, SERPINF2, SERPINH1, SGTA, SLC29A1, SLC2A1, SLC35F6, SLC3A2, SLC44A1, SLC44A2, SLIT2, SMARCA5, SND1, SNRNP70, SPOCK1, SPTAN1, SPTBN1, SRGN, SRPX, SRSF1, SRSF10, SRSF3, SRSF6, SRSF7, SSB, SSR4, STOML3, STXBP3, SULF1, SULF2, SULT1E1, SURF4, SVEP1, SYNCRIP, TADA2B, TAGLN2, TCP1, TF, TFPI2, TFRC, TGFBI, TGM1, TGM2, TGOLN2, THAP1, THBS1, THBS3, THBS4, TINAGL1, TJP2, TLN1, TLN2, TM4SF1, TMED10, TMEM167A, TOLLIP, TOP1, TP53BP1, TPI1, TPM3, TRA2A, TRIM25, TRIM28, TSPAN8, TSPAN9, TTYH3, TUBA1A, TUBA4A, TUBB, TUBB1, TUBB3, TUBB4A, TUBB6, TXN, TXNDC5, U2AF2, UBA1, UBIAD1, UBR4, UGDH, UPF1, VARS1, VAT1, VCAN, VIM, VPS35, VTN, VWA1, VWF, WDR1, WDR18, WWC1, YBX1, YIPF5, YWHAE, YWHAQ, YWHAZ, ZNF878
